Paper: PMC7310161
Gene lists read by software from the paper's tables and supplementary files (Rummagene). Names were converted to human gene symbols, whatever the organism studied; row order is not kept.

Column: 12967_2020_Article_2417.nxml--Gene_name
Caption: up-regulated methylation, and 1103 methylation peaks were detected as down-regulated methylation (Tables 3 and **4**)  Top ten down-methylated peaksOR2AT4OR4C3TRDMT1OR52K1MMP8OPRK1SYT16DGKKOR52E1PCDH11Y
Genes (10): DGKK, MMP8, OPRK1, OR2AT4, OR4C3, OR52E1, OR52K1, PCDH11Y, SYT16, TRDMT1
